Gene lists read by software from the paper's tables and supplementary files (Rummagene). Names were converted to human gene symbols, whatever the organism studied; row order is not kept.

Genes (1076): AAGAB AASS ABCA1 ABCB10 ABCD4 ABHD2 ABHD4 ABRACL ACOT13 ACSF3 ACSL5 ACY1 ADD3 ADISSP ADPGK ADSS1 AFG1L AFG2B AGA AGAP1 AGFG1 AGPAT5 AHR AIF1L AIM2 AK6 AKAP13 AKAP17A ALDH1L1 ALDH4A1 ALDH5A1 ALDH7A1 ALKBH3 ALKBH5 AMMECR1 AMMECR1L AMOTL1 ANGPTL2 ANK2 ANKIB1 ANKMY2 ANKRD1 ANKRD13A ANKRD46 ANKRD52 ANKZF1 AP1S2 AP3S2 AP5Z1 APOL2 APPBP2 ARB2A ARFGAP3 ARG2 ARHGAP36 ARHGDIB ARHGEF10L ARHGEF7 ARID4B ARMCX1 ARMH3 ARPIN ARRB1 ARRB2 ASMTL ASXL1 ATAD2B ATAD5 ATE1 ATG13 ATG2A ATP1A3 ATP2B4 ATP5MF ATP5MG ATP5MJ ATP5PF ATP6V0C ATPAF2 ATXN3 AXL AZIN1 B3GALT6 BACE2 BAD BAK1 BBX BCAR1 BCKDHB BCKDK BCL2L12 BCOR BDH2 BET1L BGN BICD1 BID BLOC1S3 BLOC1S5 BLTP2 BOLA2 BORCS6 BORCS7 BRD7 BRI3BP BSG BTG3 BUB1 BUB1B C11orf98 C18orf21 C19orf47 C1GALT1 C1orf122 C1orf35 C3orf38 C5orf22 C8B C8orf33 C8orf82 CA12 CA5B CACNA2D1 CACUL1 CADM1 CADM4 CALCOCO1 CANT1 CARS2 CASC3 CASP2 CASP7 CASP8 CCDC50 CCN1 CCNA2 CCNB1 CCND1 CD274 CD2BP2 CD55 CD58 CD59 CD81 CD82 CD99 CDC26 CDC42EP1 CDC42EP4 CDC45 CDCA2 CDCA3 CDCA5 CDCA8 CDH13 CDH2 CDK14 CDK5RAP2 CDKN1A CDS2 CDYL CELF2 CENPB CENPE CENPH CENPQ CENPU CEP131 CEP250 CEP290 CEP41 CEP43 CEP85 CEP97 CFAP298 CFAP418 CHAF1A CHCHD2 CHCHD4 CHCHD5 CHD1L CHML CHMP1B CHMP4A CHMP5 CHMP7 CHTF18 CIAO2A CIB1 CINP CLK1 CLMP CLN6 CLNS1A CLPTM1L CMBL CMC2 CMC4 CNEP1R1 CNPY3 CNPY4 CNTNAP1 COA7 COG6 COL1A1 COL1A2 COL4A2 COL5A1 COL5A2 COMMD6 COMMD8 COMT COQ8B COQ9 COTL1 COX17 COX20 COX7A2L CPE CPNE2 CPS1 CRBN CRELD2 CRTC3 CRYBG3 CTH CTNNAL1 CTPS2 CTSC CUL7 CWC27 CXCL8 CXXC1 CXorf38 CYB561D2 CYBC1 CYLD D2HGDH DAB2 DAG1 DAGLB DAXX DBN1 DCAF10 DCBLD2 DCLK1 DCPH1 DCTD DCTN6 DCTPP1 DDIT4 DDRGK1 DECR1 DEF6 DEGS1 DGAT1 DGLUCY DGUOK DHDDS DHRS1 DHRS3 DHRS7B DIPK2A DIS3L DIS3L2 DLGAP5 DNAAF5 DNAJB9 DNAJC21 DNAJC25 DNASE2 DNER DNMT3A DOCK4 DPH1 DSG2 DSN1 DTNA DTNBP1 DTX3L DUSP11 DYNC2I2 DYNLT3 ECSIT EEFSEC EFEMP1 EFNB1 EGLN1 EHBP1 EIF2AK2 EIF2AK4 EIF2B3 EIF4EBP1 ELMOD2 ELOF1 EMC9 EML2 EMP3 ENAH ENG ENOSF1 ENTPD6 EPDR1 EPHB2 EPPK1 ERAL1 ERAP1 ERCC1 ERCC2 ERCC4 EREG ERF ERMP1 ERRFI1 ESRRA EXOG F3 FABP4 FADD FAF1 FAHD1 FAIM FAM111B FAM241A FAM32A FANCB FANCG FAS FBLN2 FBN1 FBXO25 FBXO28 FBXO7 FEM1C FEZ2 FHIP1B FHL3 FIBP FIGNL1 FKRP FLCN FMNL3 FOSL1 FOSL2 FOXK2 FOXP1 FOXP4 FSAF1 FTL FXN GABARAPL1 GADD45A GADD45GIP1 GALM GALNT6 GATC GBP1 GCA GCFC2 GCH1 GEM GEMIN6 GFM2 GGA3 GHDC GINS3 GLIPR1 GLRX GNA14 GNAI1 GNAO1 GNB1L GNB4 GNG10 GNG2 GOLM2 GORAB GPD1 GPN1 GPN3 GPRC5A GPX1 GRN GSTCD GSTM5 GSTZ1 GTPBP10 GTSE1 GUSB H1-1 H1-10 H1-2 HACL1 HAPSTR1 HAUS1 HAUS2 HAUS4 HAUS5 HAUS7 HAX1 HDGFL3 HECTD3 HERC5 HES1 HEXA HIF1A HINT3 HIP1 HIRA HJURP HLA-A HLA-C HLA-E HMG20A HMGCR HMGN1 HMGN5 HMMR HNRNPH2 HRH1 HSD17B11 HSD17B12 HSD17B13 HSD17B8 HSPG2 HTRA1 ICMT IFI35 IFI44 IFIT5 IFT25 IFT27 IFT81 IGF1R IL6ST IMPDH1 INO80 INPP5K INTS10 IP6K2 IPO13 IRF3 IRS1 ISG15 ITGB1BP1 ITPR2 ITPRIP JMJD1C JPT1 JUNB KAT5 KCNAB2 KCNN4 KCTD5 KDM1B KDM4B KHDRBS3 KIF21A KNSTRN KNTC1 KRTCAP2 KTI12 L3MBTL3 LAGE3 LAMP1 LAMP2 LCMT2 LDLRAP1 LENG1 LETMD1 LGALS3BP LGALSL LLGL1 LMBRD1 LMF2 LOX LOXL2 LPIN1 LRCH1 LRIF1 LRIG1 LRP12 LRRC15 LRRC57 LRWD1 LSM1 LSM6 LTBP1 LYPLA1 LYPLAL1 LYRM7 MACF1 MAFF MAGED1 MALSU1 MAN1A2 MAN1B1 MANEA MAOA MAPRE3 MARCHF7 MARK3 MARS2 MBIP MBOAT2 MBTPS2 MCAT MCCC1 MCOLN1 MCUR1 MDC1 ME1 MEAK7 MECR MELK MEN1 MET METTL2B METTL5 METTL6 MGST3 MICAL2 MIER3 MIS12 MIS18BP1 MKRN1 MLLT1 MLPH MMAB MMADHC MMGT1 MMP24OS MMS22L MOCS2 MOCS3 MPDU1 MPHOSPH8 MPST MPZL1 MRC2 MRI1 MRM1 MRPL18 MRPL23 MRPL30 MRPL32 MRPL33 MRPL40 MRPL42 MRPL49 MRPL51 MRPL58 MRPS10 MRPS14 MRPS15 MRPS18A MRPS2 MRPS27 MRPS28 MRPS33 MRPS5 MSH3 MSMO1 MSRA MT-ATP6 MT-ATP8 MT-CO2 MT-CYB MT-ND2 MT-ND4 MT-ND5 MT1X MTG1 MTMR1 MTRF1L MTRR MTX3 MVB12A MVK MXRA7 MYADM MYH10 MYL6B MYLIP NADSYN1 NAGS NANP NARS2 NAT14 NBN NBR1 NCAPG2 NCBP2AS2 NCK2 NCKAP1L NDFIP2 NDUFA10 NDUFA11 NDUFA12 NDUFA2 NDUFA6 NDUFAF1 NDUFB1 NDUFB11 NDUFB5 NDUFB6 NDUFB8 NDUFV3 NECAP2 NECTIN2 NEDD1 NEK6 NEMP1 NFATC2IP NFIB NFKBIB NFX1 NHERF1 NHLRC2 NHP2 NIPA1 NKTR NMNAT1 NOA1 NOL7 NOP53 NOPCHAP1 NPEPL1 NPM3 NR0B1 NR2C2AP NR5A1 NRDE2 NRP1 NRP2 NSD3 NSMAF NSMCE1 NSMCE2 NSMCE4A NT5C NT5C3B NUB1 NUBP1 NUDT15 NUDT2 NUF2 NUSAP1 NXN OBSCN OFD1 ORC2 OSBPL2 OSGEPL1 OTUD6B OTUD7B OVCA2 OXSM PALMD PAM16 PANK2 PANK3 PANX1 PARG PARL PARP16 PARP2 PARS2 PAWR PAXX PBK PBX1 PCCB PCDH1 PCLAF PCOLCE PDE6D PDF PDZD8 PEG10 PEX19 PEX6 PGAP4 PHACTR4 PHAX PHF20 PHRF1 PIGO PINX1 PISD PITPNC1 PKD2 PKMYT1 PLAU PLD1 PLS1 PLSCR1 PLTP PM20D2 PMF1 PMM1 PNKP PODXL POLE2 POLR2M POLR3C POLR3E POM121 POMK POP7 POT1 PPARG PPOX PPP1R11 PPP1R14B PPP1R21 PRCC PRCP PREB PRELID3B PRKAG2 PRNP PROCR PRR11 PRR12 PRRC1 PRTFDC1 PSMB8 PTCD1 PTDSS2 PTEN PTGES PTGES2 PTGR1 PTGS1 PTMS PTP4A1 PTPRA PTPRJ PTRHD1 PTTG1IP PTX3 PUS7L PVR PYROXD1 QNG1 R3HDM1 RAB27A RAB3B RAB8B RABEPK RABL3 RABL6 RAD1 RAD17 RAD51 RAPGEF6 RASSF1 RASSF8 RB1CC1 RBM18 RBM3 RCN3 RELB RFK RFTN1 RFX5 RHBDD2 RHOB RICTOR RIMOC1 RINT1 RIOK2 RIOX1 RNASEH2A RNASEH2B RNF11 RNF113A RNF126 RNF170 RNF181 RNF19A RNF25 RP2 RPAP1 RPL22 RPL29 RPLP1 RPP38 RPP40 RPS6KA4 RPUSD2 RPUSD3 RPUSD4 RRAS2 RWDD4 RYBP S100A13 S100A4 SALL1 SAMD1 SAMD4B SARAF SARS2 SAV1 SCAMP1 SCD SCFD2 SCLY SCML2 SCPEP1 SCRN1 SDE2 SDHAF2 SDHC SEC11C SEC14L2 SEC61A2 SELENOS SEMA3C SENP1 SEPTIN5 SEPTIN8 SERINC3 SERPINE2 SETD2 SETX SFT2D3 SFXN4 SGK1 SH2B3 SHTN1 SIKE1 SIPA1L2 SIRT6 SLC12A9 SLC16A3 SLC25A20 SLC25A32 SLC25A40 SLC27A3 SLC35A2 SLC35A4 SLC35B1 SLC35G2 SLC38A7 SLC39A14 SLC39A7 SLC43A3 SLC44A1 SLC4A2 SLC5A6 SLC61A1 SLC6A6 SLC6A9 SLC75A1 SLC7A1 SLC9A1 SLIT2 SMAP2 SMARCD3 SMG5 SMG7 SMIM7 SMPDL3B SNCA SNCG SNX18 SNX24 SNX30 SORBS2 SOWAHC SP1 SP110 SPC25 SPCS1 SPECC1 SPG7 SPHK1 SPNS1 SPR SRR STARD9 STAT2 STAT5A STAT6 STC1 STK17B STK39 STRIP2 STX2 SUN5 SUPT7L SURF1 SURF6 SYNJ2 SYNRG TAB2 TADA1 TAF7 TAF8 TAMM41 TANC1 TANGO6 TANK TAP1 TAPBP TBC1D10B TBC1D9B TCAF2 TCEAL4 TCF12 TDG TENM4 TFB2M TFDP1 TFPI2 TGFB1 TGFBI TGM2 TGS1 THBS2 THEM6 THG1L TIGAR TIMELESS TIMM17A TIMM21 TIMM29 TIMP1 TIPIN TK1 TKFC TMA16 TMED8 TMEM126A TMEM126B TMEM135 TMEM158 TMEM168 TMEM181 TMEM192 TMEM245 TMEM259 TMEM38B TMEM50A TMEM59 TMEM87A TMEM87B TMPPE TMSB10 TMSB4X TMUB2 TNFRSF10B TNFRSF10D TNRC6A TOLLIP TOM1 TOMM20 TOPORS TP53BP2 TP53RK TPBG TPST1 TRADD TRAF1 TRAFD1 TRAPPC8 TRIM21 TRIM23 TRIM4 TRIM5 TRIOBP TRIR TRMT1L TRMT61B TRPS1 TRUB2 TSC22D4 TSEN15 TSEN34 TSKU TSLIG2 TSPAN6 TSPYL1 TSSC4 TTC13 TTC19 TTC5 TTF2 TTI1 TTI2 TUBB8 TWSG1 TXN TXNDC15 TXNDC17 TXNRD2 UBAC1 UBAC2 UBE2A UBE2F UBE2T UBE2V1 UBIAD1 UBLCP1 UBQLN2 UBXN6 UCKL1 UEVLD UHRF2 UIMC1 UNC93B1 UQCR10 UQCRH URB2 URGCP URI1 USP11 USP13 USP30 USP53 UTP23 VAMP8 VAT1L VEGFA VPS37B VPS52 VPS53 VRK2 VRK3 WARS2 WASL WDR41 WDR45 WDR54 WDR59 WDR62 WIPF2 WRAP53 WSB1 WWP2 XDH XPC XPR1 YIF1A YIF1B YRDC ZBTB20 ZBTB21 ZBTB7B ZC3H13 ZC3HAV1L ZCCHC2 ZCRB1 ZDHHC13 ZFC3H1 ZFP36L2 ZFYVE16 ZMAT3 ZMYM3 ZNF267 ZNF280C ZNF428 ZNF512 ZNF532 ZNF574 ZNF593 ZNF598 ZNF687 ZNF740 ZNF830 ZNHIT2 ZSCAN25 ZSCAN26 ZWINT
Column: 41419_2022_4788_MOESM2_ESM.xlsx-Sh_VS_Con有无差异分析-Gene_Name
Caption: were upregulated, while 467 proteins were downregulated when CLDN4 was knocked down (Supplementary Table **S3**)  Supplemental Table3

Paper: PMC9008023
